Gene lists read by software from the paper's tables and supplementary files (Rummagene). Names were converted to human gene symbols, whatever the organism studied; row order is not kept.

Genes (8): HAS3, HAS2, HYAL2, HPRT1, CD44, TGFB1, HAS1, TBP
Column: main.nxml-Table_1-Gene

Paper: PMC12613032
